Gene lists read by software from the paper's tables and supplementary files (Rummagene). Names were converted to human gene symbols, whatever the organism studied; row order is not kept.

Genes (8): CALM3, DCAF6, GAPDH, ORAI1, ORAI2, STIM1, STIM2, VEGFA
Column: mmc1.docx-0-Gene
Caption: Multimedia component 1

Paper: PMC8958385
